Paper: PMC6406956
Gene lists read by software from the paper's tables and supplementary files (Rummagene). Names were converted to human gene symbols, whatever the organism studied; row order is not kept.

Column: cancers-11-00252.nxml--Quest_Diagnostics_LeukoVantage_Panel
Caption: studies conducted in the last decade revealed the genetic heterogeneity of the disease [1,2,3] (**Table 2**)  Summary of analysed genes in major NGS based sequencing studies in AML (n > 50 patients)Year Publishedn ptsMedian Agen-Genes in PanelGeneTET2ASXL1SMC1ABCORDNMT3AIDH2TP53-OthersEZH2KAT6AIDH1JAK3KITRUNX1SRSF2NF1BCORL1WT1FLT3 othersNPM1IKZF1KRASNRASATRXZRSR2SF3B1STAG2U2AF1SETBP1PTPN11ABL1SMC3JAK2ETV6PRPF40BMLLRAD21GNASCBLPHF6SUZ12CBLBMPLSF3A1SH2B3U2AF2DAXXEEDRB1GATA1SF1JAK1CBFBCEBPA
Genes (29): ASXL1 CALR CBL CEBPA CSF3R DDX41 DNMT3A EZH2 FLT3 GATA1 IDH1 IDH2 JAK2 KIT KMT2A KRAS MPL NPM1 NRAS PTPN11 RUNX1 SETBP1 SF3B1 SRSF2 TET2 TP53 U2AF1 WT1 ZRSR2

Column: cancers-11-00252.nxml--Author
Genes (51): ABL1 ASXL1 ATRX BCOR BCORL1 CBFB CBL CBLB CEBPA DAXX DNMT3A EED ETV6 EZH2 GATA1 GNAS IDH1 IDH2 IKZF1 JAK1 JAK2 JAK3 KAT6A KIT KMT2A KRAS MPL NF1 NPM1 NRAS PHF6 PRPF40B PTPN11 RAD21 RB1 RUNX1 SETBP1 SF1 SF3A1 SF3B1 SH2B3 SMC1A SMC3 SRSF2 STAG2 SUZ12 TET2 U2AF1 U2AF2 WT1 ZRSR2
